Gene lists read by software from the paper's tables and supplementary files (Rummagene). Names were converted to human gene symbols, whatever the organism studied; row order is not kept.

Genes (5): ACTB, SPRR2D, SPRR1B, SPRR2E, SPRR2A
Column: 12885_2016_Article_2735.nxml--Unnamed_0
Caption: The primer sets for amplifying MALAT-1 and other related genes were listed in Table **2**  Primer sets used for amplifying the fragment of lncRNA transcripts and controlMALAT1SPRR2ASPRR2DSPRR2ESPRR1BACTB

Genes (15): TIPRL, PPIA, YWHAZ, B2M, POLR2A, TBP, GUSB, HPRT1, GAPDH, SDHA, UBC, ACTB, UBQLN1, TUBA1A, EEF1A1
Column: 12885_2016_2735_MOESM1_ESM.docx-1-Gene_Symbol

Paper: PMC5009554
